Gene lists read by software from the paper's tables and supplementary files (Rummagene). Names were converted to human gene symbols, whatever the organism studied; row order is not kept.

Genes (5): ALB APOA1 APP C3 SERPINA1
Column: BCN-8-307.nxml--Central_Proteins
Caption: of densely connected regions. Protein complexes of OCD PPI network were retrieved by MCODE (**Table 4**)  Detected clusters in the network and top-scored modulesSERPINE1C3APOA4-HP

Paper: PMC5683688
